Paper: PMC4818483
Source: Rummagene, which extracts columns of genes from supplementary tables. Genes are given as human symbols even where the study used another organism, and not in the table's order.

Column: 13018_2016_Article_373.nxml--Cell_surface_markers
Caption: Adherent human rotator cuff-derived cells at passage **2**  Cell-surface antigen expression of the human rotator cuff-derived cellsCD14CD29CD34CD44CD45CD105CD166
Genes (6): CD34 CD44 PTPRC ALCAM CD14 ITGB1
